Source: Rummagene, which extracts columns of genes from supplementary tables. Genes are given as human symbols even where the study used another organism, and not in the table's order.

Genes (10): EGFR FAT1 KRAS LRP1B MCL1 MED12 NOTCH1 PDGFRA PKHD1 TP53
Column: jtd-16-12-8309-supplementary.pdf-0-Unnamed_0

Genes (35): ABCB1 ALK AMER1 APC AR ATM ATR BRCA1 CDKN2A EGFR EPHA3 EPHA5 ERBB2 FAT1 FLT4 GNAS GRM3 KMT2A KRAS LRP1B MED12 MET NF1 NOTCH1 PDGFRA PKHD1 PMS2 PTCH1 PTEN RET ROS1 RUNX1T1 SETBP1 SMARCA4 TP53
Column: jtd-16-12-8309-supplementary.pdf-1-Unnamed_0

Genes (35): ABCB1 AMER1 APC AR ATM BRCA1 CREBBP CTCF EPHA2 ERBB2 FANCI FLT4 GNAS GRIN2A KMT2A KMT2B KRAS LRP1B MED12 MET NF1 NOTCH1 NOTCH2 PBRM1 PDGFRA PGR PIK3CA PKHD1 PMS2 POLE PTEN RET RPTOR RUNX1T1 TP53
Column: jtd-16-12-8309-supplementary.pdf-2-Unnamed_0

Paper: PMC11740048
